Source: Rummagene, which extracts columns of genes from supplementary tables. Genes are given as human symbols even where the study used another organism, and not in the table's order.

Genes (19): CISH, CXCR2, CYSLTR1, FCGR3B, FZD4, FZD5, KANK1, LRRK2, MAP9, MED12L, MGAM, MTURN, NNMT, PDK4, PFKFB3, PPP2R1B, TMEM154, TXNIP, USP6NL
Column: Table_4.xlsx-Cedernaes_et_al_2018_Gene_Sets-Upregulated_Genes
Caption: set comprised of 98 genes and their up-regulated gene set contained 20 genes ( **Supplementary Table 4**)  Click here for additional data file

Genes (94): ABTB2, ACHE, ACSL6, ADAMTSL5, ADRM1, AHDC1, ARX, ATAD3A, BCAR1, BTBD2, CCDC85B, CCDC85C, CITED4, CLUH, CPTP, DOK7, EPN1, FAM47E-STBD1, FAM53B, FAM78A, FHL3, GNA11, GPC1, HES1, HEXIM2, HMGA1, HSF1, HSPA1A, JSRP1, JUND, KCNJ11, KLHL25, LRP3, MACROD1, MAP1S, MCRIP2, MIB2, MIDN, MIIP, MLF1, MPP7, MPST, MTSS2, MYADML2, NEURL1, NPHP1, ORAI1, OSBPL7, P2RY2, PCBP4, PDGFA, PIK3C2B, PKDCC, PLEKHH3, PLEKHO1, PLPP7, PPP1R16A, PPP1R3C, PPP1R3F, PROB1, PTP4A3, RASL12, RBM38, RFNG, RGMA, RNF126, RRAD, RXRA, SBK1, SCRIB, SEMA6C, SH2B2, SH3RF3, SLC45A3, SMTN, SMTNL2, SNAI3, SPEG, ST3GAL2, STEAP3, TBX1, TEAD3, TESK1, TFEB, TFRC, TNK2, TUBB4B, UPB1, WNK2, ZBTB7B, ZNF524, ZNF784, ZNF787, ZNF865
Column: Table_4.xlsx-Cedernaes_et_al_2018_Gene_Sets-Downregulated_Genes
Caption: set comprised of 98 genes and their up-regulated gene set contained 20 genes ( **Supplementary Table 4**)  Click here for additional data file

Genes (48): ABTB2, ACHE, ACSL6, ADAMTSL5, ARX, CITED4, CLUH, DOK7, FAM47E-STBD1, FAM53B, FAM78A, FHL3, HES1, HEXIM2, HSF1, HSPA1A, KCNJ11, KLHL25, MACROD1, MIB2, MLF1, MPP7, MPST, NEURL1, NPHP1, ORAI1, PCBP4, PKDCC, PPP1R16A, PPP1R3C, PPP1R3F, PROB1, RASL12, RBM38, SBK1, SEMA6C, SH3RF3, SLC45A3, SMTN, SNAI3, SPEG, TEAD3, TFRC, TNK2, UPB1, WNK2, ZNF784, ZNF787
Column: Table_4.xlsx-SR_DOWN_-_Leading_Edge-Leading_Edge_in_order
Caption: set comprised of 98 genes and their up-regulated gene set contained 20 genes ( **Supplementary Table 4**)  Click here for additional data file

Genes (26): ACSL6, ADAMTSL5, AHDC1, ATAD3A, BCAR1, CCDC85C, CLUH, DOK7, HES1, HEXIM2, KCNJ11, KLHL25, MIDN, P2RY2, PLEKHH3, PPP1R16A, PPP1R3C, PPP1R3F, PROB1, PTP4A3, RRAD, SBK1, TFRC, WNK2, ZBTB7B, ZNF865
Column: Table_4.xlsx-SR_EX_DOWN_-_Leading_Edge-Leading_Edge_in_order
Caption: set comprised of 98 genes and their up-regulated gene set contained 20 genes ( **Supplementary Table 4**)  Click here for additional data file

Paper: PMC9355502
